Paper: PMC8777084
Source: Rummagene, which extracts columns of genes from supplementary tables. Genes are given as human symbols even where the study used another organism, and not in the table's order.

Column: fimmu-12-769011.nxml--Target_protein
Caption: RMSD < 2 with COVID-19 and the top 6 hub targets as shown in **Table 4**  Molecular docking results of luteolin with targetsSRBDACE2MproTMPRSS2CD147TP53AKT1ALBIL-6TNFVEGFA
Genes (9): ALB, AKT1, TMPRSS2, BSG, ACE2, IL6, VEGFA, TP53, TNF
